Gene lists read by software from the paper's tables and supplementary files (Rummagene). Names were converted to human gene symbols, whatever the organism studied; row order is not kept.

Genes (5): C6orf47, GPANK1, PRB3, BAG6, CLIC1
Column: 1807-3107-bor-39-e072.nxml-Table-Group

Paper: PMC12237408
